Paper: PMC11213687
Gene lists read by software from the paper's tables and supplementary files (Rummagene). Names were converted to human gene symbols, whatever the organism studied; row order is not kept.

Column: CLT2-14-e12379-s005.xlsx-Table_S2_-_clock_genes_profile-Table_S2_Expression_of_34_circadian_clock_genes_in_healthy_subjects_and_patients_with_asthma_across_five_datasets
Genes (34): BHLHE40, BHLHE41, BMAL1, BTRC, CLOCK, CREB1, CRY1, CRY2, CSNK1D, CSNK1E, CUL1, DBP, FBXL3, FBXW11, NFIL3, NPAS2, NR1D1, NR1D2, PER1, PER2, PER3, PRKAA1, PRKAA2, PRKAB1, PRKAB2, PRKAG1, PRKAG2, PRKAG3, RBX1, RORA, RORB, RORC, SKP1, TIMELESS

Column: CLT2-14-e12379-s003.xlsx-Table_S3_-_Correlation-Table_S3_Summary_of_genes_that_significantly_correlated_with_NR1D2_PER2_or_PER3_in_at_least_4_out_of_5_datasets; CLT2-14-e12379-s002.xlsx-Table_S4_-_Expression-Table_S4_Summary_of_the_expression_of_correlated_genes_from_table_S3
Genes (41): ACKR3, CAPRIN2, CD44, CFAP70, CTNNB1, DNAH5, EFNB2, EPAS1, EPB41L2, ERCC1, FAM76A, HEG1, ING5, INSR, INTS6L, IRS2, ITPR1, KCNE3, LRIG1, LUC7L2, PDE7A, PTBP3, RANGRF, RBBP6, RHEX, RNPEPL1, SDK1, SHISA2, SLC19A2, SLC24A3, SLC25A27, SLC25A36, SLC7A2, SLC9B2, SLIT2, STEAP4, TENT4A, THSD7A, TMEM245, WSB1, ZDHHC17
